Paper: PMC4425567
Gene lists read by software from the paper's tables and supplementary files (Rummagene). Names were converted to human gene symbols, whatever the organism studied; row order is not kept.

Column: ppat.1004897.s007.xlsx-GeneSets-ISG
Caption: Microarray analyses were performed as previously described [23]. Gene set compositions are given in **S1 Table**  GeneSets used in bioinformatics analyses of microarray data.(XLSX)  Click here for additional data file
Genes (1275): A2M, AATF, ABCA13, ABCB10, ABCB8, ABHD11, ABLIM3, ABTB2, ACADL, ACKR1, ACLY, ACSL1, ACTR2, ADAM19, ADAMDEC1, ADAP2, ADAR, ADM, ADSL, AFF2, AFF3, AFTPH, AGR2, AGRN, AGT, AHNAK2, AHSA1, AIDA, AIM2, AKAP10, AKAP13, AKT3, ALB, ALDH18A1, ALDH1A1, ALDH1B1, ALOX12, ALOX5, ANGPTL1, ANK2, ANKFY1, ANKRD22, ANKRD33B, ANXA4, ANXA7, AP1S3, AP3M2, AP3S2, APEX1, APIP, APLN, APLNR, APOBEC1, APOC1, APOC2, APOD, APOE, APOL6, AQP9, ARC, ARG2, ARHGAP22, ARHGAP31, ARHGAP8, ARHGEF10, ARHGEF3, ARHGEF7, ARIH2, ARMCX6, ARPC2, ARPC5L, ART3, ASAP2, ASB13, ASCC3, ASGR1, ASGR2, ASNS, ASPH, ASPRV1, ATAD3A, ATF3, ATF5, ATIC, ATM, ATP13A1, ATP1B1, ATP2B1, ATP7A, ATRIP, ATRX, ATXN1, B2M, B4GALT5, BAG1, BAK1, BARD1, BASP1, BATF2, BAZ2A, BBX, BCAT1, BCL11A, BCL2L14, BCL3, BCL7B, BCL9, BCO2, BGLAP, BGN, BIRC6, BLNK, BLTP3A, BLVRA, BLZF1, BMAL1, BNIP1, BPNT1, BRCA1, BRCA2, BRD4, BRI3, BST2, BTBD7, BUB1, BYSL, C1QA, C1QB, C1QBP, C1QTNF12, C1S, C2, C3AR1, C4B, C5AR1, CACNA1A, CACNB3, CAD, CADM3, CALD1, CALM1, CALR3, CAMK1, CAMK2A, CANT1, CAPN2, CAPSL, CARS1, CASK, CASP1, CASP4, CASP7, CBLC, CBR1, CC2D1A, CCDC22, CCDC6, CCDC86, CCDC92, CCL1, CCL2, CCL3, CCL4, CCL5, CCL7, CCNA1, CCNB2, CCND2, CCND3, CCNL2, CCR1, CCR2, CCR5, CCR6, CCR7, CCR8, CCRL2, CD163, CD164, CD27, CD274, CD38, CD4, CD47, CD69, CD7, CD72, CD74, CD79B, CD80, CD86, CD9, CDA, CDC42BPG, CDC42EP1, CDH15, CDK17, CDK4, CDK5, CDKN1A, CDKN2C, CDS1, CEBPA, CENPA, CENPE, CEP164, CEP350, CEP57L1, CFB, CFLAR, CGA, CH25H, CHAC2, CHIC1, CHKA, CHKB, CHMP5, CHPT1, CHST7, CIITA, CINP, CISH, CKB, CLDN25, CLEC2D, CLEC4D, CLEC4E, CLIC4, CLPB, CMPK2, CMTM6, CNKSR1, CNTN6, CNTRL, COCH, COG8, COL15A1, COL25A1, COL4A5, COL9A3, COMMD3, COQ5, COX15, CPLX2, CPT1A, CPT1B, CPTP, CPVL, CRB3, CRBN, CREB3L3, CRIP1, CRLF3, CRP, CRY1, CSF1, CSF2, CSF2RB, CSNK1A1, CSRP1, CSTA, CTCFL, CTNND2, CTSE, CTSF, CTTN, CUL5, CX3CL1, CXCL1, CXCL10, CXCL11, CXCL9, CXCR2, CXCR4, CYBB, CYBRD1, CYFIP2, CYP11A1, CYP19A1, CYP1B1, CYP24A1, CYP7B1, DAB2, DAXX, DBNDD2, DCAF6, DCLRE1C, DCP1A, DCP2, DDAH1, DDIT3, DDIT4, DDX21, DDX24, DDX3X, DDX4, DDX49, DDX6, DDX60, DEFA1, DEFA3, DEFA5, DEFB1, DENND1B, DGAT1, DHCR24, DHFR, DHX58, DKC1, DKK1, DLL1, DMXL1, DMXL2, DNAJC12, DNAJC13, DNMT1, DOCK11, DOCK2, DOCK6, DOCK8, DOK4, DOP1B, DOT1L, DPF2, DRAP1, DSC2, DTX1, DTX3L, DUSP1, DUSP28, DUSP5, DUSP7, DVL2, DYNC1H1, DYSF, E2F1, ECE1, EDN1, EEA1, EGFR, EGR1, EHD1, EHD4, EIF2AK2, EIF2B1, EIF2B2, EIF3B, EIF3L, EIF4ENIF1, ELF1, ELF4, ELOB, EML1, EN2, ENPP1, ENPP2, EP400, EPAS1, EPB41, EPS8L2, EPSTI1, ERCC2, ERCC4, ERGIC1, ERLIN1, ESM1, ETAA1, ETNK1, ETV3, ETV4, ETV6, EVI2A, EVI2B, EXT1, F8, FABP3, FAF1, FAM161A, FAM53C, FANCA, FAP, FAS, FASLG, FASTK, FBN1, FBP1, FBXL2, FBXO6, FBXW2, FCER1G, FCGR1A, FCMR, FFAR2, FGF1, FGF13, FGFBP3, FGL2, FKBP4, FKBP5, FLII, FLNC, FLT1, FLT4, FMR1, FN1, FNDC3A, FNDC3B, FNDC4, FOLR2, FOXJ1, FOXO1, FPR3, FRYL, FSTL1, FUT4, FUZ, FXR1, FZD5, FZD7, G3BP1, G6PC1, GAA, GADD45B, GAL, GALNT2, GBP2, GBP3, GBP5, GBP7, GCA, GCH1, GCNT1, GEM, GEMIN6, GGNBP2, GJA1, GJA4, GLA, GLB1, GLG1, GLIPR1, GLRX, GLS, GMPPB, GMPR, GNAO1, GNB4, GNG4, GNPDA1, GNPTAB, GPATCH4, GPCPD1, GPM6B, GPNMB, GPR161, GPR183, GPR33, GPR35, GPX2, GRAMD2B, GRIP2, GRWD1, GSK3B, GSR, GSTM1, GSTM2, GSTM3, GTPBP1, GTPBP2, GUK1, GZMB, H2AC11, H2AC12, H2AC13, H2AC14, H2AC15, H2AC16, H2AC20, H2AC21, H2AC4, H2AC6, H2AC7, H2AC8, H2AX, H4C1, H4C11, H4C12, H4C2, H4C3, H4C4, H4C6, H4C8, H4C9, HAP1, HARS1, HEATR1, HEG1, HELZ, HERC3, HERC6, HESX1, HGF, HHEX, HIPK2, HIRA, HK2, HMMR, HMOX1, HMOX2, HOOK2, HOXB5, HP, HPCAL4, HPSE, HS6ST1, HSH2D, HSP90AA1, HSPA1A, HSPA1B, HSPA1L, HVCN1, ICAM1, ID3, IDO1, IER3, IFI30, IFI35, IFI44, IFIH1, IFIT1, IFIT2, IFIT3, IFITM3, IFITM5, IFNAR1, IFNAR2, IFNB1, IFNG, IFNGR1, IFNGR2, IFNK, IFRD1, IFRD2, IGF2BP3, IGFBP2, IGSF1, IKBKE, IKBKG, IL10, IL12B, IL12RB1, IL15, IL15RA, IL16, IL17RB, IL18, IL18BP, IL18RAP, IL1A, IL1RAP, IL1RN, IL2RA, IL6, IL6ST, IL7, ILDR1, IMPA2, IMPDH2, INO80D, INPP5B, INPP5D, INPPL1, INTS7, IP6K1, IPO4, IPO8, IQCB1, IRF1, IRF2, IRF3, IRF4, IRF5, IRF7, IRF8, IRF9, IRGM, ISG15, ISG20, ITGAL, ITGAX, ITGB1BP1, ITIH2, JADE2, JAK1, JAK2, JCHAIN, JUNB, JUP, KAT2A, KCNA3, KCNAB1, KCNH2, KCNMB1, KCNS3, KDELR2, KDM6B, KDM7A, KDR, KEAP1, KHK, KHNYN, KIF20B, KLF2, KLF6, KPNA3, KPNB1, KSR1, LAG3, LAIR1, LAMP3, LANCL1, LAP3, LBR, LCOR, LDLR, LEPR, LETM2, LGALS2, LGALS3, LGALS3BP, LGALS8, LGALS9, LGMN, LIMK2, LIN54, LIPA, LIPG, LMNB1, LMO2, LONP2, LOX, LOXL3, LPL, LRATD2, LRCH1, LRCH3, LRG1, LTA, LTA4H, LTB4R, LY6E, LY6S, LY75, LYN, MAB21L2, MAF, MAFB, MAFF, MAFK, MAN1A2, MAP2K1, MAP2K5, MAP3K14, MAP3K5, MAP3K8, MAP4K3, MARCHF5, MARCHF7, MARCKS, MARCKSL1, MARK4, MASTL, MATK, MAX, MBD5, MBNL1, MCL1, MCOLN2, MCTP2, MCUB, MED1, MED12L, MED14, MEF2A, METTL1, MFGE8, MFHAS1, MGA, MGLL, MGST2, MIEF2, MIER3, MITD1, MKI67, MKX, MLANA, MLF1, MME, MMP16, MMP25, MMP9, MOCOS, MORC3, MOV10, MPI, MRC1, MREG, MRPL12, MRPL13, MRPL23, MRPL30, MRPS11, MRPS15, MRPS34, MRTO4, MS4A1, MS4A7, MSI2, MSR1, MTHFD2L, MTHFR, MTMR4, MUL1, MX1, MX2, MXD4, MXRA8, MYCBP2, MYCL, MYD88, N4BP1, NAA20, NAA25, NAMPT, NAPA, NASP, NBN, NCF1, NCOA2, NCOA3, NCOA7, NDC80, NDRG1, NDRG4, NEBL, NECTIN4, NEDD4L, NEK4, NEK8, NET1, NFE2L3, NFIL3, NFKB2, NFKBIA, NFKBIE, NGF, NHERF2, NHP2, NIN, NIT2, NKTR, NLRP2, NME1, NME2, NME3, NME6, NMI, NMRAL1, NOD2, NOL12, NOL6, NONO, NOP14, NOP16, NOP56, NOTCH1, NPAS2, NPEPPS, NPTX1, NR2C2, NR3C1, NR4A3, NRN1, NSD3, NT5C3A, NUCLEOLIN, NUDT17, NUP210, NUP50, NUP98, NUPR1, OAS2, OAS3, OASL, ODC1, OGFR, OGFRL1, OLA1, OPRD1, OPTN, OSBPL1A, OTUD4, P2RY13, P2RY6, PA2G4, PABPC4, PACSIN1, PADI2, PALM2AKAP2, PARP10, PARP11, PARP12, PARP14, PARP9, PATJ, PAX5, PAX8, PCDH9, PCGF5, PCGF6, PDE4B, PDE7B, PDGFB, PDGFRL, PDK1, PDK3, PDP2, PDS5B, PDXDC1, PECR, PENK, PF4, PFDN5, PFKFB3, PGAP2, PGGT1B, PHB2, PHC2, PHETA1, PHF21A, PHF8, PHGDH, PHIP, PHLDA1, PHLDA3, PHLDB1, PHLPP1, PHYH, PI4K2B, PIAS1, PIAS2, PIGM, PIGQ, PIM2, PIM3, PIP5K1A, PITPNM1, PITRM1, PKD2, PKIB, PLA2G4C, PLAC8, PLAU, PLEK, PLEKHA4, PLK3, PLPP3, PLPP5, PMEPA1, PML, PMM2, PMP22, PMS2, PNPT1, PNRC1, POLR1B, POLR2B, POLR2E, POLR2H, PORCN, POU3F1, PPIH, PPL, PPM1K, PPP1R11, PPP1R16A, PPP1R2, PPP1R3F, PPP2R2A, PPRC1, PRDM16, PRKAG1, PRKCH, PRKCSH, PRKD2, PRKRA, PRKX, PRMT3, PSAT1, PSMB10, PSMB8, PSMB9, PSME1, PSME2, PSME3, PSME4, PSMF1, PTCH1, PTGER2, PTGFRN, PTK2, PTK7, PTTG1, PUS1, PUS7, PVALB, PXK, PYHIN1, RAB15, RAB27A, RAB38, RAB43, RAB5B, RABEPK, RAD18, RALB, RANBP2, RANGAP1, RARG, RASA4, RASGEF1B, RASGRP1, RASSF4, RBBP6, RBCK1, RBL1, RBM25, RBM39, RBM43, RCC2, RCL1, RCN2, REEP3, RERE, RET, RETREG1, RFC3, RGS1, RGS6, RHBDD3, RHBDF2, RIGI, RILPL1, RIN1, RIPK1, RIPK2, RIPK3, RNASE4, RNF114, RNF126, RNF135, RNF157, RNF170, RNF19B, RNF213, RNF214, RNF24, RNGTT, RPAIN, RPH3A, RPL12, RPL14, RPL18, RPL22, RPL31, RPL39L, RPS10, RPS20, RPS27, RPS27A, RPS29, RPS6KA5, RPS9, RRBP1, RRP15, RRP9, RSAD2, RTP4, RUFY3, RUVBL2, RYBP, S100A16, S100A3, S100A4, S100A8, SAMD4A, SAMD9L, SAMHD1, SAT1, SCAMP2, SCARB2, SCIN, SCO1, SCT, SDC3, SEC23IP, SEH1L, SELL, SERPINB9, SERPIND1, SERPINE1, SERPINE2, SERPINF1, SERPING1, SERPINI1, SERTAD3, SET, SETD6, SETDB2, SFPQ, SFTPB, SFXN2, SGCB, SGK1, SGMS1, SGPL1, SH3BP2, SHMT1, SHMT2, SIAH2, SIN3B, SIRPA, SIT1, SLAMF1, SLBP, SLC15A3, SLC16A1, SLC17A5, SLC1A1, SLC1A5, SLC25A22, SLC25A28, SLC25A30, SLC30A1, SLC30A3, SLC30A4, SLC7A5, SLC9D1, SLCO5A1, SLFN12, SLFN5, SLK, SMAD3, SMARCAD1, SMCHD1, SMG7, SMO, SMYD2, SMYD5, SNCB, SNN, SNX2, SNX27, SOCS1, SOCS2, SOS1, SOX4, SP100, SP110, SP140, SPAG6, SPARC, SPHK1, SPIB, SPIC, SPOCK1, SPON1, SPRY4, SPSB1, SPTLC2, SQLE, SRC, SRF, SRM, SRPX, SSB, SSBP1, SSBP3, SSC4D, SSH1, ST3GAL2, ST3GAL5, ST6GALNAC4, STAP1, STARD5, STAT1, STAT2, STAT3, STC1, STEAP4, STIP1, STOM, STOML1, STX11, SUMO1, SURF2, SUSD2, SVIL, SYK, SYNGR1, TAF5L, TAGAP, TAL2, TANK, TAOK1, TAP1, TAP2, TAPBP, TAPBPL, TARBP2, TBC1D1, TBCC, TBL1XR1, TBX21, TBX3, TCF7L2, TCL1A, TCN2, TDRD7, TEC, TENT4A, TENT5A, TENT5C, TFDP2, TFEC, TFF1, TGM1, THBD, THRAP3, THY1, TIMCC, TIMM10, TIMP1, TIMP3, TIPARP, TLK2, TLR1, TLR3, TLR7, TM4SF5, TMEM120B, TMEM123, TMEM140, TMEM151A, TMEM184B, TMEM219, TMEM33, TMEM51, TMEM88, TNFAIP2, TNFAIP3, TNFAIP6, TNFRSF11A, TNFRSF11B, TNFSF10, TNFSF13B, TNK2, TNKS2, TOMM70, TOR1AIP1, TOR1AIP2, TOR1B, TOR3A, TPPP3, TPST1, TRA2B, TRAFD1, TRAP1, TRAT1, TREX1, TRIB3, TRIM14, TRIM21, TRIM25, TRIM26, TRIM38, TRIM5, TRIM6, TRIOBP, TRIP10, TRMT1, TRPM7, TSC22D3, TSGA10, TSPAN15, TSPAN4, TSPAN7, TSPOAP1, TTC27, TTC7A, TTK, TUFM, TXK, TXNDC16, TXNIP, TYK2, TYMP, TYR, TYRP1, UBA7, UBD, UBE2C, UBE2E1, UBE2L6, UBE2S, UBE3A, UBQLN2, UBR4, UHRF1, ULK4, UMPS, UNC93B1, UPP2, UQCRB, URM1, USP14, USP15, USP18, USP25, USP54, USPL1, UVRAG, VAMP5, VCPIP1, VEGFC, VPS37B, VPS54, VSIG4, VSNL1, VTI1A, WARS1, WDFY1, WDR12, WDR46, WDR5, WDR74, WIPF1, WNK1, WSB2, WT1, XAF1, XCL1, XRN1, YIPF1, YIPF7, YTHDF1, YWHAE, ZBED3, ZBP1, ZBTB10, ZC3HAV1, ZCCHC2, ZCCHC7, ZDHHC14, ZEB2, ZFAND5, ZFP36L1, ZFPM1, ZFYVE26, ZMIZ2, ZNF292, ZNF512B, ZNFX1, ZUP1, ZZEF1

Column: ppat.1004897.s007.xlsx-GeneSets-EXH_CD8_T
Genes (74): ADGRG1, AHR, ALCAM, ART3, CASP3, CCDC93, CCL3, CCRL2, CD200, CD22, CD244, CD9, CDK14, CISH, COCH, CPEB2, CTLA4, CXCR5, DOCK7, EEA1, EGR2, ENPP2, ENTPD1, EPCAM, GAS2, GJB2, GPD2, GPM6B, H2BC1, ICA1, IFIH1, IL10, ISG20, ITGAV, ITIH5, KCTD9, LCLAT1, LIN9, LITAF, NELFE, NFATC1, NR1I4, NR4A2, NRP1, PAWR, PBX3, PDCD1, PENK, PERP, PLAGL1, PLSCR1, POLR2C, PRSS2, PTGER2, PTGER4, PTPN13, RGS16, RSAD2, SDF4, SEC14L1, SON, SPOCK2, SPP1, STK39, SYNPO, TERF1, TG, TNFRSF4, TNFRSF9, TNFSF11, TNFSF4, TTC39B, TWSG1, VAMP5

Column: ppat.1004897.s007.xlsx-GeneSets-IL15SG
Genes (527): AAAS, AARS1, AARSD1, ABHD14A, ACTL6A, ADK, AFG2A, AHCY, AK2, ALDOA, ALDOC, ALYREF, ANLN, AP3M1, API5, ARHGAP11A, ARL8B, ASF1B, ATAD2, ATAD5, ATP5PB, AUNIP, AURKA, AURKB, BANF1, BBS12, BCL2, BIRC5, BLVRA, BORA, BRCA1, BRCA2, BUB1, BUB1B, BUB3, BZW1, CAD, CANX, CAPG, CASP3, CBX5, CCNA2, CCNB1, CCNB2, CCNE1, CCNE2, CCNF, CCR5, CCT3, CCT8, CDC20, CDC25A, CDC25C, CDC45, CDC6, CDC7, CDCA2, CDCA3, CDCA5, CDCA8, CDK1, CDK2, CDK4, CDKN1A, CDR2, CEMIP2, CENPE, CENPF, CENPI, CENPK, CENPN, CENPP, CEP170B, CEP55, CHAF1B, CHEK1, CHTF18, CIAO2A, CINP, CISD1, CIT, CKAP2, CKAP2L, CKS1B, CKS2, CLDN25, CLNS1A, CLSPN, CLTB, CMSS1, CNDP2, COPS5, COQ7, COX18, CREM, CRLS1, CRTAP, CRYBG2, CSNK2B, CYB5B, CYP51A1, DBI, DCK, DCTPP1, DDX1, DDX21, DDX39A, DEPDC1, DHCR24, DHFR, DLGAP5, DNA2, DNMT1, DPAGT1, DPH6, DSCC1, DTL, DTYMK, DUT, E2F1, E2F3, E2F6, E2F7, E2F8, ECHDC1, ECT2, EDEM1, EIF1AD, EIF1AX, EIF4A1, EIF5A, ELOVL1, EMD, EME1, ENOPH1, EPCAM, ERH, ERI2, ERRFI1, ESCO2, ESPL1, EXO1, EXOC3, EXOSC7, EXOSC8, EZH2, FABP5, FAM111A, FANCB, FANCD2, FANCI, FARSB, FASTKD3, FBL, FBXO5, FDFT1, FDPS, FEN1, FIGNL1, FKBP4, FUBP1, FYB1, GABARAPL1, GALK1, GAPDH, GAS2L3, GCAT, GCLC, GCNT1, GCSH, GINS1, GINS2, GMDS, GMNN, GMPS, GOLT1B, GOT1, GPAA1, GPSM2, GSDME, GSR, GTF2H4, GZMB, HAT1, HAUS1, HAUS2, HAUS7, HDGF, HELLS, HIRIP3, HJURP, HMGA1, HMGB3, HMGCR, HNRNPA1, HNRNPAB, HNRNPLL, HNRNPU, HOOK1, HPRT1, HSD17B12, HSD17B7, HSP90AB1, HSPA14, HSPBP1, HSPD1, HUS1, ID2, IDH3A, IDI1, IFITM1, IMPDH2, INTS2, IPO4, IPO7, ISYNA1, KCTD9, KDELR2, KIF11, KIF18B, KIF20A, KIF20B, KIF22, KIF23, KIF2C, KIFC1, KLHL27, KMT5A, KNSTRN, KNTC1, KPNA1, KPNA2, KPNB1, LANCL2, LDHA, LDLR, LGALS3, LIG1, LITAF, LMNA, LMNB1, LMNB2, LRP8, LRR1, LRRC40, LRRC59, LSM2, LSM6, LSS, MAD2L1, MAFG, MAGOH, MAGOHB, MAPKAPK3, MCM10, MCM2, MCM3, MCM4, MCM7, MCMBP, MCPH1, ME2, MELK, METRNL, METTL1, MID1IP1, MIF, MIPEP, MIS12, MIS18BP1, MIX23, MKI67, MLKL, MMS22L, MNS1, MORF4L2, MRPL11, MRPL39, MRPL42, MRPL45, MRPS18B, MRPS27, MSH6, MSMO1, MTBP, MTCH1, MTX2, MVD, MYO5A, NAA20, NAA40, NAA50, NAP1L1, NASP, NAT10, NBN, NCAPD2, NCAPG, NCAPG2, NCAPH, NCBP2, NDC1, NDC80, NDUFA9, NDUFAF5, NDUFAF6, NEIL3, NEK2, NMRAL1, NOMO1, NOP9, NPM1, NPM3, NSD2, NSDHL, NSL1, NSUN4, NT5C2, NUBPL, NUCKS1, NUCLEOLIN, NUDC, NUDT5, NUF2, NUP133, NUP155, NUP205, NUP37, NUP43, NUP85, NUP93, NUSAP1, NUTF2, OGA, OGFOD3, OLA1, OPA3, OSGEP, PABPC4, PAICS, PALB2, PARPBP, PASK, PBK, PCNA, PDIA4, PFKL, PGAM1, PGK1, PHB1, PHGDH, PIDD1, PIGA, PKM, PLK1, PLK4, PLSCR1, POLA1, POLD1, POLD2, POLE, POLE2, POLE3, PPAT, PPIL1, PPM1G, PPP1R3B, PPP5C, PRC1, PRDX1, PRDX3, PRDX4, PRIM1, PRIM2, PRMT1, PRNP, PRPF19, PRPS1, PSAT1, PSMA1, PSMC3IP, PSMC5, PSMD1, PSMD7, PSMG2, PTGER3, RABGGTB, RAD18, RAD23B, RAD51, RAD51AP1, RAD54B, RAD54L, RANBP1, RANGAP1, RARS1, RBBP4, RBM14, RBPJ, RCBTB2, RCC1L, RCC2, RECQL4, REXO2, RFC3, RFC4, RFC5, RGS16, RNASEH2A, RNASEH2B, RNF26, RPN2, RPP40, RPS19, RRM1, RRM2, RSL1D1, RSL24D1, SAE1, SC5D, SCARB1, SCPEP1, SDF2L1, SDHC, SEH1L, SELENOI, SEMA6D, SEPHS1, SET, SFXN1, SGO1, SGO2, SHCBP1, SHMT1, SHMT2, SIRT7, SIVA1, SKA1, SKP2, SLC25A1, SLC29A1, SLC2A1, SLC31A1, SLC35A4, SLC35E1, SLC35F2, SLC35G1, SLC39A14, SLC6A6, SMARCC1, SMC2, SMIM3, SMPD4, SMYD3, SND1, SNRPD3, SNX7, SPAG5, SPC24, SPC25, SPDL1, SPP1, SPRED1, SPRYD4, SQLE, SREBF2, SRPRB, SRSF1, SRSF10, SRSF3, STARD4, STIL, SUV39H1, TACC3, TADA2A, TCERG1, TDP1, THYN1, TICRR, TIMELESS, TIMM13, TIPIN, TKT, TMEM107, TMEM14C, TMEM209, TMEM41B, TMOD3, TMPO, TNFRSF9, TOP2A, TPI1, TPM3, TPX2, TRIP13, TSPAN4, TTK, TUBB, TUBB6, TXLNA, TYMS, UBE2C, UBE2M, UBE2N, UBE2NL, UHRF1, UQCRB, USP1, USP5, UTP20, UTP6, WARS1, WDHD1, WDR18, WDR5, WEE1, XPOT, XRCC5, XRCC6, YWHAG, ZC3H8, ZC3HAV1L, ZDHHC3, ZDHHC6, ZNHIT3, ZWILCH, ZWINT

Column: ppat.1004897.s007.xlsx-GeneSets-IL1218SG
Genes (488): AARS1, AATF, ABCC1, ABHD17C, ACER3, ACOD1, ADAP1, ADORA2B, ADPGK, ADRB2, ADSL, AEBP2, AGPAT5, AHCTF1, AIMP2, ALCAM, ALKBH1, AMD1, AMPD2, ANKRD28, ANKRD49, ASNS, ATAD1, ATAD3A, ATP11A, ATP2A2, ATRIP, B3GALNT2, B3GALT6, BAG5, BATF, BATF3, BBS10, BCAT1, BCL2L1, BDP1, BMI1, BOP1, BPNT1, BRIX1, BYSL, CAND1, CARM1, CASP4, CCDC137, CCDC86, CCL3, CCL4, CCND2, CCT3, CCT6A, CD200, CD44, CD82, CD83, CDC37, CDK6, CEBPD, CEP104, CFLAR, CHAC1, CHAMP1, CHCHD4, CHST11, CIART, CISH, CLCN5, CLPP, CMAS, CMTR2, COG8, COPS7A, CRTAM, CSF2, CSRNP1, CTBP2, CTU2, CXCL2, CYCS, DCUN1D5, DDX11, DDX18, DDX21, DDX27, DDX31, DENND5A, DENR, DESI2, DGKH, DHODH, DHX33, DHX37, DIMT1, DKC1, DNAJC11, DNAJC21, DNTTIP2, DOCK9, DPH2, DPH5, DTWD1, DUS4L, E2F5, EBI3, EBNA1BP2, EHD1, EIF2S1, EIF3G, EIF4E, EIF5B, EIF6, ELAC2, ELAVL1, ELK1, ELP1, EMC6, ERCC8, ETV6, EXOSC1, FARSB, FASN, FASTKD1, FASTKD2, FASTKD4, FCHSD2, FES, FGF18, FITM2, FLVCR1, FNIP2, FPGS, FRMD4B, FURIN, G3BP1, GADD45B, GAR1, GDPD5, GEM, GEMIN5, GFPT1, GGT1, GGTA1, GMPS, GNB5, GNL2, GPATCH4, GPR18, GPR183, GPR65, GRWD1, GSPT1, GTF2E1, GTPBP4, HBEGF, HEATR1, HEATR3, HGH1, HNRNPAB, HS2ST1, HS6ST1, HSPA9, ICAM1, IER3, IFNG, IFRD2, IKBKE, IKZF4, IL15RA, IL22, IL6ST, IMP4, INTS12, IPO4, IRAK1BP1, IRF4, IRF8, JADE2, JAK2, KANSL2, KAT2A, KBTBD8, KCTD13, KDM6B, KIF3B, KNOP1, KRR1, KSR1, KTI12, L2HGDH, LAD1, LARGE1, LARP1, LIF, LIPT2, LMAN1, LONRF1, LPCAT1, LRP11, LSS, LTV1, LYAR, LYRM1, LZIC, MAK16, MAP3K8, MAPK6, MAT2A, MCRIP2, MDN1, ME1, MEGF9, METAP2, METTL1, MEX3A, MFSD2A, MGLL, MILR1, MLLT6, MOGS, MRPL12, MRPL15, MRPL17, MRPL19, MRPL50, MRPS10, MRPS2, MRTO4, MTDH, MTF1, MTFR1, MTHFD1, MTRR, MUC1, MXD1, MYB, MYBBP1A, MYC, MYEF2, MYO19, MYO1G, MYO6, NAA16, NAA50, NAF1, NAMPT, NARS1, NARS2, NCF1, NCR1, NDUFAF4, NETO2, NFKB1, NFKB2, NFKBIB, NFKBIE, NFKBIZ, NIP7, NKAIN1, NLE1, NLN, NOA1, NOB1, NOC3L, NOC4L, NOL10, NOL11, NOL8, NOL9, NOLC1, NOP14, NOP16, NOP56, NSUN5, NTMT1, NUCLEOLIN, NUDCD1, NUFIP1, NUP42, NUP54, NUP62, NUS1, ORAI1, ORC2, OSBPL8, OSGIN2, OTULIN, OVGP1, PA2G4, PDCD11, PDGFA, PDP1, PES1, PFDN2, PFDN4, PGS1, PHTF2, PIM1, PINX1, PLAA, PLAGL2, PLEKHA3, POGK, POLR1A, POLR1B, POLR1E, POLR3D, POLR3E, POLR3H, PPAN, PPHLN1, PPIF, PPRC1, PRDM1, PRELID3B, PRKAR2A, PRMT3, PRMT6, PRODH, PROKR1, PRPF31, PRRC1, PSME3, PTCD3, PTPN2, PUS1, PUS7L, PVR, PWP1, PWP2, PYCR2, QTRT1, RAB20, RAB5B, RACK1, RBM19, RBM34, RDH13, REL, RGCC, RILPL2, RIOK2, RIPK2, RNF180, RPF2, RPL12, RPL30, RPL7L1, RPP14, RPS17, RRAD, RRN3, RRP1B, RRP7A, RRP9, RRS1, RUMY1, RWDD4, RYBP, SACK1C, SCAP, SCO1, SDAD1, SDC4, SDHAF1, SENP6, SERBP1, SFXN1, SH3BP4, SH3PXD2B, SHISA2, SHQ1, SIAH2, SIGMAR1, SIMC1, SLAMF1, SLC19A1, SLC1A4, SLC1A5, SLC25A32, SLC2A6, SLC39A10, SLC39A8, SLC4A7, SLC7A1, SLC7A6, SLC7A6OS, SMAD5, SMCO4, SMOX, SMYD5, SNRPA1, SNU13, SNX10, SOCS1, SOD2, SPIRE1, SPRED2, SRFBP1, SRSF3, SSBP4, ST6GALNAC4, STAT5A, STOM, STRAP, STT3A, STX11, STX6, SUB1, SUPV3L1, SURF2, SURF6, SUV39H2, SYNCRIP, SYTL3, TAF4B, TAGAP, TARS1, TEFM, TIMCC, TIMM17A, TIMM23, TIMP1, TLCD1, TMA16, TMBIM1, TMEM185B, TMEM248, TMEM39A, TMEM41A, TMEM68, TMEM88, TNFSF14, TNFSF9, TNIP2, TOMM40, TOMM5, TOP1MT, TRAK1, TREX1, TRMT10A, TRMT5, TSEN2, TSEN54, TSLIG3A, TSR1, TSR2, TTLL4, TULP4, TXLNG, TXNRD1, TXNRD3, UBE2F, UBE2V2, UBOX5, UCHL3, URB2, USP10, USP2, USP31, USP36, USP39, UTP15, UTP23, UTP25, UTP6, UXS1, VASH1, VKORC1L1, WDR3, WDR36, WDR46, WDR55, WDR59, WDR75, WDR77, XCL1, XPO4, XPOT, YAE1, YDJC, YRDC, YTHDF2, ZC3H12A, ZEB2, ZMYND19, ZMYND8, ZNF106, ZNHIT6

Column: ppat.1004897.s007.xlsx-GeneSets-RPM
Genes (88): A4GALT, ABCC3, ADAMDEC1, ADAP2, ADGRL3, AXL, C2, C6, CCR3, CD163, CD300E, CLEC1B, CLEC6A, CMBL, COL14A1, DGKI, DIP2C, DLC1, DLG2, DOCK4, DYSF, ENPP2, EPOR, ERLIN2, FHOD1, FRMD4B, GALNT3, GLIS3, GLUL, GPR65, HAP1, HEBP1, HMOX1, HPN, HS3ST2, IGF1, IL18, ITGA9, ITGAD, ITGB5, KCNA2, KCNJ10, KCNJ16, LAP3, LILRA5, LMBRD2, MCF2, MERTK, MPZL1, MRAP, MRC1, MYBPC1, MYO9A, NID2, NR1H3, PAQR9, PCOLCE2, PDE4DIP, PDGFC, PLEKHM2, PLPP3, PPARG, PTPRM, RAB3IL1, RGL1, RIMS3, RXRA, SAMD4A, SASH1, SEMA6A, SEMA6D, SGIP1, SLC12A2, SLC16A9, SLC1A3, SLC40A1, SLC45A3, SLCO2B1, SNED1, SNX24, SPIC, TCF7L2, TGM1, TMEM26, VCAM1, VSTM4, WDFY3, ZFP90

Column: ppat.1004897.s007.xlsx-GeneSets-COL6A1
Genes (93): ABI3BP, ADAMTS12, ADAMTS2, AEBP1, ANGPTL2, ANTXR1, ASPN, BGN, BICC1, CAVIN1, CAVIN3, CCDC80, CD248, CDH11, COL12A1, COL16A1, COL1A1, COL1A2, COL3A1, COL4A1, COL4A2, COL5A1, COL5A2, COL6A1, COL6A2, COL6A3, COPZ2, CSPG4, CXCL14, DCN, DDR2, DKK3, DPT, EDNRA, EHD2, ELN, FAM114A1, FBLN2, FBLN5, FBN1, FKBP10, FKBP7, FSTL1, GAS1, GPR153, HIC1, HIPK1, IGFBP6, IGFBP7, ISLR, KDELR3, LAMA2, LAMA4, LOX, LOXL1, LOXL3, LRRC17, LUM, MATN2, MGP, MMP2, MRC2, MRGPRF, MXRA8, NPR2, OGN, OLFML2B, OLFML3, P3H3, PCOLCE, PDGFRA, PDGFRB, POSTN, PRELP, PRRX1, RBMS3, RCN3, SCARA3, SCARF2, SERPINF1, SERPINH1, SMOC2, SPARC, SSPN, SVEP1, TGFB1I1, TGFB3, THBS2, THBS3, TMEM119, TMEM45A, TWIST2, VEGFD

Column: ppat.1004897.s007.xlsx-GeneSets-MMP19
Genes (84): ABCA1, AOX1, ARG1, ATF5, ATP6V0D2, C3, C3AR1, C4B, C5AR1, CCDC80, CCL2, CCL7, CCL8, CCR1, CD302, CEBPA, CLEC4D, COLEC12, CP, CSF1, CSF2RB, CTSK, ECM1, EMILIN1, F10, F7, FAM114A1, FGF7, FN1, GGCX, GHR, GPNMB, HGF, HP, IGF1, IL1RAP, IL1RN, IL33R, IL4R, IL6ST, ITGA5, LAYN, LBP, LHFPL2, LITAF, LOX, LOXL1, LRP1, MMP12, MMP14, MMP19, MMP3, MSR1, NEK6, NNMT, OLR1, OSMR, PLA1A, PLA2G15, PRG4, PROS1, PTGIR, QSOX1, RAB32, RARRES2, RHOJ, SARDH, SDC1, SERPINF1, SLC7A2, SOD3, SRXN1, ST3GAL1, STEAP3, STEAP4, STOM, TFPI2, TGFBI, THBS1, TIMP1, TNFAIP6, TTYH2, XDH, ZCCHC24
